Source: Rummagene, which extracts columns of genes from supplementary tables. Genes are given as human symbols even where the study used another organism, and not in the table's order.

Genes (12): ACKR3, CALCA, CEACAM7, CXCR4, IBSP, POSTN, SIL1, SOST, SPP1, TNFRSF11A, TNFRSF11B, TNFSF11
Column: CNR2-7-e70003.nxml-TABLE_2-Biomarkers_of_PDB

Genes (15): AGAP5, ARHGDIB, BLACAT1, CRNN, DYDC1, EIF1, H2BC8, INTS3, MSMB, RNASEK, SHISA2, SLC52A2, SPANXN3, SPANXN4, VENTX
Column: CNR2-7-e70003.nxml-TABLE_3-GS

Genes (17): ARL6IP6, DBNL, FUNDC1, NDUFB5, PALMD, PEX3, PIBF1, QRFP, RGS1, S100A8, S100A9, SDAD1, SENP6, SSX1, STAT1, TMEM68, TUT4
Column: CNR2-7-e70003.nxml-TABLE_4-GS

Genes (5): EIF2S1, EP300, LRP6, PIAS1, RAC2
Column: CNR2-7-e70003.nxml-TABLE_5-Gene_name

Genes (297): ABCB11, ABCC1, ACVR2A, ADAM10, ADAMTS4, ADIRF, ADORA3, AEN, AFAP1L2, AGAP5, AK9, ANGEL1, ANTXRL, ARHGDIB, ASGR2, ASPH, ATL3, ATOH7, ATP8A2, ATRNL1, BANF1, BBS12, BLACAT1, BORCS6, C16orf95, C1QTNF9B, C2CD5, C5orf47, C6orf62, CACNA1C, CAMKK1, CAPN13, CASS4, CAVIN4, CCDC148, CCL17, CCL20, CCSER1, CD276, CD33, CD83, CDIPT, CELA1, CENPU, CEP126, CHI3L1, CHN2, CLPSL2, COG6, COL25A1, COL27A1, COPB2, COX17, COX6B1, CPN1, CRELD2, CRNN, CSTL1, CT47A7, CTSL, CWC15, CXCL5, DEFB1, DEFB103B, DKK1, DROSHA, DUSP11, DYDC1, EIF1, EIF3D, EIF4G2, EIF5B, ENO3, ERP27, ERP29, ESD, ETFB, ETNK1, FAF2, FAM114A1, FAM187B, FAM209A, FAM25A, FANCI, FBXL6, FBXO43, FBXO48, FFAR1, FFAR3, FGF19, FMO2, FOXA3, FOXRED2, G2E3, GAD2, GALNT14, GAST, GCLM, GCNT7, GDI2, GINS2, GJB4, GJB5, GLUD1, GLUD2, GPR180, GPRIN2, GREM2, GRIK4, GRM8, GUCA1B, H1-6, H2BC8, HAUS5, HDX, HEXA, HFE, HGSNAT, HIP1R, HNRNPD, HOXA13, HUS1, IGF1, IL17B, IL36B, IL4R, INSYN1, INTS3, ITGAE, IVL, IVNS1ABP, KBTBD2, KCNC4, KCNMB2, KCNQ1, KDM4D, KDM4E, KLHDC10, KLHL10, KRT14, KRT16, KRT20, KRT40, KRT81, KRT83, KRTAP12-2, KRTAP19-2, L2HGDH, LCN12, LEMD1, LHFPL6, LRRC74A, MAP1LC3B, MAPK1, MAT1A, MBL2, MCM6, MCM9, METTL4, MGAT4D, MIA3, MPHOSPH8, MPP7, MSMB, MT1A, MYBPH, MYCN, MYO7A, NAA60, NAMPT, NBPF4, NCBP1, NELL2, NEURL1, NGDN, NKG7, NKPD1, NOA1, NPIPB8, NPR1, NR5A1, NRL, NRXN2, NUDT9, OAT, OGDH, OPTC, OR5M1, ORM1, OSTC, OTULINL, P3H4, PAH, PAM, PARP6, PCDHB13, PDCL3, PDIA4, PDK2, PFN1, PGC, PGLYRP4, PHLDA3, PHLPP2, PHOSPHO2-KLHL23, PIANP, PLA2G6, PLAUR, PLCD3, PLEK, PMS1, POGLUT3, POLR2K, PRKAG3, PRKG1, PSMB7, PTCH1, PTGER4, PTGS1, PTN, RAB3GAP2, RANBP3L, RAP1GAP2, RASGRP2, RBM42, RERG, RGN, RNASEK, RNASEL, RPL34, RSF1, RTN3, RUBCNL, RUMY2, S100A6, SBF2, SCN8A, SCNN1A, SERF1A, SETD3, SETD6, SH2D2A, SHISA2, SHLD2, SIGLECL1, SLC22A15, SLC25A11, SLC39A8, SLC52A2, SLC5A2, SLC6A17, SLC9A8, SLX1A, SOX21, SPAG7, SPANXN3, SPANXN4, SPTSSB, SRP14, SRRM5, ST8SIA3, STAR, SUOX, SYNPO2L, SYT15, TAGAP, TBC1D10B, TCAIM, TIMM10, TLL1, TMED4, TMEM140, TMIGD3, TOB2, TPTE2, TRIB2, TRIM13, TSTD2, TTC23, TUT7, UBL4B, UNC5C, USH1G, VENTX, VHL, VSIG10L, VTCN1, WDCP, WDR46, XKR5, XXYLT1, ZC3HC1, ZDHHC4, ZNF225, ZNF286A, ZNF425, ZNF777
Column: CNR2-7-e70003-s001.xlsx-UPREGULATED_GENES-Gene_names

Genes (586): AADAT, AASS, ACADL, ACAN, ACAP3, ACOT13, ACSM1, ACSM2B, ACTG2, ACTN2, ADAMTS14, ADAMTS6, ADAT2, ADCK2, ADGRB2, ADGRG4, ADGRL1, ADGRL3, AKAP19, AKAP6, AKR1C2, ALS2, AMMECR1, ANKRD27, ANO9, ANXA9, APEX2, API5, APPL2, ARHGEF19, ARID3B, ARID4B, ARL6IP6, ARMC5, ARMCX1, ARSJ, ART3, ASAP1, ASB4, ASMTL, ASZ1, ATG9A, ATP2B1, ATPAF2, ATRAID, ATRIP, ATRX, B3GALT5, B3GNT3, BACH2, BARX2, BCO1, BDNF, BECN2, BEND4, BEND5, BEND6, BEX2, BICD1, BIRC2, BIRC6, BRAF, BRINP3, BRME1, BTBD17, C18orf54, C1QL3, C21orf91, C4orf36, C8orf76, C8orf88, C9orf152, CALB1, CAP1, CAP2, CAPN1, CAPS2, CARD10, CCDC167, CCDC25, CCL5, CCN1, CCR9, CD177, CD82, CDC42EP4, CDKL4, CELA2B, CENPE, CENPQ, CENPV, CEP89, CFAP418, CFAP74, CGB2, CGB7, CHD5, CHI3L2, CHODL, CHRM4, CIDEC, CIMAP3, CIROZ, CKAP2L, CLCN2, CLDN2, CMSS1, COL19A1, COQ2, CPO, CPSF4, CRHR2, CRISP1, CRNKL1, CRTC1, CRY2, CSAG1, CSF1, CT45A8, CTSE, CXADR, CYGB, CYP26A1, CYP4F11, CYP4F2, CYRIB, CYYR1, DAPP1, DBNL, DCTN3, DCUN1D1, DDAH1, DDX4, DEFB118, DEFB125, DENND6A, DHH, DHX9, DMAC2, DMBX1, DMC1, DNAJC3, DNAL1, DNALI1, DND1, DOK4, DPF1, DPP4, DUX4, DYNLT1, DYSF, EEF1E1, EFCAB8, EIF3E, EIF4G1, EMX1, EN1, ENTPD6, EPB41, EPHA3, EPPIN-WFDC6, ERCC8, ERFE, ESS2, EXTL1, FAAP24, FABP12, FAM110D, FAM167B, FAM184B, FAM221A, FAM47E-STBD1, FAM91A1, FBXO2, FBXO32, FBXO36, FBXO7, FCAMR, FEM1A, FER1L6, FEZF2, FGD1, FLCN, FOLR2, FOXL2NB, FRAT2, FREY1, FUNDC1, FYB2, GAK, GALNT7, GBP2, GBP5, GBP7, GCC1, GCM1, GCNT4, GHR, GK2, GK3, GLIPR1, GLRB, GLS, GNPAT, GOLGA8F, GPIHBP1, GPR171, GPR3, GPRASP3, GRIK3, GSTA2, GSTA4, GSTM1, GTF2E2, GTF2H1, GTPBP6, GYG1, GYPB, HECA, HELZ, HHIP, HHIPL2, HIVEP3, HMGCS2, HMX1, HOXA7, HOXC4, HOXC5, HPRT1, HS3ST4, IGDCC3, IHO1, IL11, IL16, IL17RE, IL20, IL24, IMPA1, IMPDH1, INHA, INS, INTS6L, IPPK, IQCN, IRX6, ITGAD, ITGAX, ITGB5, ITM2C, ITPK1, JAGN1, JMJD7, KCTD3, KIAA1217, KIAA2012, KIF23, KIRREL2, KISS1R, KLHDC8B, KLHL11, KLHL28, KLHL31, KLHL34, KLRC4-KLRK1, KLRD1, KRT85, LACTB, LEKR1, LHFPL2, LIPT2, LIX1L, LMBRD1, LNPK, LOC102723728, LOC102723750, LRRC49, LYZL6, MAFK, MAP2K3, MAP4, MAPKAPK2, MARCO, MATN3, MCOLN2, MCRS1, MED16, MEIOSIN, METTL15, MICAL1, MINDY4, MLLT3, MMP7, MOGAT2, MORC1, MPZL2, MRGPRX1, MRGPRX2, MRO, MRPL47, MRPL53, MRPS21, MSGN1, MTARC2, MTERF4, MYC, MYEF2, MYLIP, MYO1C, MYO6, MYRFL, NAF1, NAT14, NAT16, NCF2, NCOA6, NDRG2, NDUFAF2, NDUFB5, NDUFS7, NEDD1, NFASC, NFIL3, NLRC4, NLRP9, NME1, NME1-NME2, NMUR1, NOSIP, NPPA, NRBF2, NRG2, NT5DC1, NTN4, NUAK2, NUP43, NUPR2, OAZ2, OGT, OR5H6, OR5K2, OR8D2, OR8S1, OSBPL11, OVOL3, PABPC1, PADI4, PAIP2, PALMD, PARS2, PARVA, PCBP1, PCCB, PCYOX1, PDCL, PDE6D, PDGFC, PDHA2, PDIA3, PDP2, PDS5B, PDXP, PDZK1IP1, PEX1, PEX3, PGLYRP2, PGPEP1, PHF21A, PHF6, PHLDB2, PHOSPHO1, PIBF1, PIGY, PIK3CA, PKD1L2, PKD2, PLA2G2F, PLA2G4D, PLEKHS1, PLGLB1, PLIN5, PLPP3, PON2, PPIL6, PPM1D, PPP1R14A, PPP1R1C, PPP1R37, PRCD, PRDM15, PRKACB, PRL, PRR14L, PSEN2, PSG2, PSG9, PSMC3IP, PSMD14, PSPH, PTCH2, PTH, PTP4A2, PTTG1IP, PYURF, PYY, QDPR, QRFP, RAB3B, RAB3IP, RAD18, RAD52, RAMP1, RANGAP1, RASA1, RASL11B, RBBP8, RBM24, RBM3, RBM48, RC3H2, RERGL, RFX4, RGPD8, RGS1, RGS13, RIOK3, RNF185, RNFT2, RPL22, RPL22L1, RPL26L1, RPS3A, RTP2, RUNX1T1, S100A12, S100A7, S100A7A, S100A8, S100A9, SCAMP1, SCARB2, SCGB3A2, SCLY, SCN11A, SDAD1, SDK2, SELE, SELENON, SEMA5B, SENP6, SERINC5, SERP1, SERPINB12, SESN1, SETD4, SETSIP, SFXN5, SHISA6, SHROOM3, SIRT1, SLC17A5, SLC24A3, SLC26A8, SLC29A3, SLC35A3, SLC38A6, SLC45A1, SLC4A5, SLC5A12, SLC5A7, SLC7A14, SLFN12L, SLITRK6, SORCS3, SOS1, SOX5, SP100, SPAG5, SPATA6, SPEGNB, SPINK6, SPMIP5, SPOP, SPRR3, SRRM1, SSC5D, SST, SSX1, ST8SIA1, STAT1, STK11IP, STK24, STPG1, SUB1, SUMO3, SWT1, SYN3, TAF3, TAGLN3, TANGO6, TBC1D5, TBCA, TBCB, TBPL1, TBR1, TCF24, TEC, TECR, TENM3, TENT5D, TEX36, TFPI2, TFRC, TGS1, THEMIS, TIMP3, TMBIM6, TMEM123, TMEM132E, TMEM208, TMEM278, TMEM33, TMEM64, TMEM68, TMTC2, TMUB2, TNNC2, TOMM70, TP73, TPI1, TPST2, TRA2B, TRPV2, TSPAN11, TSPAN2, TSPAN8, TSR3, TTC22, TUSC1, TUT4, TWF1, TXK, TXLNG, TXNDC15, UBE2D4, UBE2F, UBR3, UBXN8, UCKL1, UMPS, UNC50, USP15, USP17L5, USP49, USP5, VANGL2, VAV3, VCL, VTA1, WASF2, WDFY4, WDR44, WIPF2, XCR1, XIRP2, YPEL4, ZBED8L, ZBTB32, ZC3H6, ZC3H8, ZDHHC22, ZMYND12, ZNF117, ZNF292, ZNF317, ZNF358, ZNF367, ZNF385B, ZNF438, ZNF572, ZNF609, ZNF639, ZNF655, ZNF683, ZNF787, ZNF843, ZNHIT6
Column: CNR2-7-e70003-s001.xlsx-DOWNREGULATED_GENES-Gene_names

Genes (20): ARHGDIB, CREBBP, CXCR4, DKK1, EP300, IBSP, IRF1, ITGAV, LRP6, PIAS1, POSTN, RAC2, S100A8, S100A9, SFRP1, SOST, SPP1, STAT1, TNFRSF11B, TNFSF11
Column: CNR2-7-e70003-s003.xlsx-Gene_Ontology_Clusters_Report-Unnamed_3

Paper: PMC11375332
